Paper: PMC10808303
Gene lists read by software from the paper's tables and supplementary files (Rummagene). Names were converted to human gene symbols, whatever the organism studied; row order is not kept.

Column: fmolb-10-1277862.nxml-TABLE_5-Gene
Genes (5): ABCB11, BRCA1, ACSL4, BRCA2, TP53

Column: fmolb-10-1277862.nxml-TABLE_6-Gene
Genes (5): AKT3, RET, RUNX1, KRAS, TCF3
